Paper: PMC4776709
Gene lists read by software from the paper's tables and supplementary files (Rummagene). Names were converted to human gene symbols, whatever the organism studied; row order is not kept.

Column: supp_msv344_TableS1anno_S3dNdS_S4cluster.xlsx-TableS3_dNdS-geneSymbol
Caption: Supplementary Data
Genes (946): DDX60 SUPT7L CELSR3 SLC5A12 DR1 LCT FZD6 ARHGEF11 SETD1B BMPER RIT1 SYNJ1 AP5M1 MINDY2 CALN1 GGNBP2 STRADB GRB2 PHTF2 CLCA2 TMEM63C PPP1R9B HOXB5 ZRANB3 PSMA1 CNTNAP1 GALC FAT4 ABCC9 FKBP10 EPB41 SETX MAP10 SHQ1 SDK1 ITGA1 WDR6 WASHC5 N4BP2 COLEC10 DAAM1 RBL2 NFYA MARCHF5 GRIA1 DNAH9 OR5K1 GNAO1 EPHB6 GMEB1 KPNB1 DMD NAIF1 FANCM SPATA16 OTOG NACA SULT1C2 VCP SF1 SHISA8 EXOC6B GCLM NCOA1 MAP3K6 HTR3B SMG8 ANKAR DLGAP4 RAB3GAP1 PREPL NEMP1 PTPRA IRAG2 SHANK2 CAND1 NCKAP1L SLC25A25 ARNT KEAP1 KIAA1755 CYP2U1 EMSY GLIS3 UNC45A TIPARP NID2 FAR1 RUNX1 DDX10 S1PR5 BPGM TNPO3 FZD3 GPR75-ASB3 INTS7 SIK3 DOLPP1 SPEN GTPBP3 VPS45 FNDC9 FRMD6 FDXR MSH2 ADGRV1 CLTC UTP4 CWF19L2 ZBTB10 KYAT3 FCHSD2 DMAC2L CLCN3 LYST RGL1 ATL1 BLTP2 TRIM25 RBL1 DCAF4 SCARB2 ZYG11A RELN UBXN4 LIN7C USP54 SAV1 TBX19 KRIT1 ABHD14A C2CD5 CCDC81 NBEAL1 SRF PSMB8 RPL9 ZNF318 TRPS1 TYR NTNG2 UBAP2L FAM135B DSTYK HERC1 UBE4A CHDH BACE1 USH1C MYLIP LUM VPS13B PKD2L1 PIPOX WDR44 PIAS1 PLCL1 FLT1 OARD1 STT3A CEP63 NUP210L PPP1R15B SPHKAP GRM8 ARCN1 KLC4 CYP2R1 IRAG1 THSD7B PCARE PAXBP1 LTBP1 MOCS1 CFAP210 QTMAN PHACTR4 NABP1 RASGRF2 KLHL15 DHX8 ACBD4 TNKS2 USH2A NFE2L1 FBXW7 FKTN NIPAL1 RFC1 ESRP1 TJP1 FMNL2 WDR81 CDKN3 OIT3 ACVR2A MEP1B SDR16C5 DCAF8 EPCAM TOX3 BICRA PTGES3L-AARSD1 TTC12 OLFML3 HSPA14 USP47 LLGL2 UACA MED13 DLG2 ATP5F1B MRPL58 FEM1C SCUBE3 USP2 FTO ZMYM2 ABCG2 SUPV3L1 NPAT PLS3 HHIP NLRX1 TLK2 PAQR3 SPATS2 ZSWIM8 NUP133 SLITRK3 CALR3 H1-7 PTGR2 LGALS2 KLHL10 BABAM1 PIGH PEX12 APOBEC4 NBR1 COPB1 FAM168A SLC49A4 RB1 PPP1R8 BAZ1B LPAR6 TANC2 RABGGTB SNAP25 SF3B1 TMEM161A SMG6 MYO1E MRPS35 NFKB2 ADPRM PDE4A ADORA2A CNKSR1 INTS9 MAP1B ADCY6 SPPL2A SRSF5 CYP7A1 RND3 GPATCH8 JMJD6 DROSHA NLK CMTR2 NEURL4 WBP11 DDIAS FAP NRP2 NCKAP5 CHODL DLEC1 TEX10 PTCH1 SIX4 ANKHD1 NOS3 MYO1D HNRNPA0 HEPHL1 SNX27 SETDB1 TTLL7 SLC41A1 ZDHHC19 PSKH2 TNR MTA2 GPR62 PHAF1 AK8 HOXB4 GALNT13 PDLIM1 ZBTB40 LETM2 PLXNA4 DLL3 SPAG9 SEC31B SULF1 SAMD4A ARHGAP15 SLF1 MTMR6 DCK RYR2 GSTCD PRDM14 HORMAD1 TENM1 KIAA1328 FAM187A NT5C3B ATG7 DLAT NPR2 BTBD1 SYNE2 RBBP5 CGNL1 UBA6 MLH3 SRP68 ROBO3 DNAJB8 OR10D3 CNNM3 GTF3C4 HPS5 TMEFF2 DLG5 NUDT21 SEMA4C TET1 YIPF3 JCAD MAK16 SPATA13 REXO2 EPG5 CEBPZ PANK1 GMPPA POLR3A SOX6 ELOA IMPG2 PHEX SCN2B ANKRD42 FRS3 RNF111 LDHAL6A ST8SIA1 RUFY3 TMEM25 C2CD3 VPS72 NFASC AMFR FGF5 AFF1 ZW10 WDR91 RPS25 PRPF8 FAM193B DDR2 STAT3 DUSP19 TMCO1 MGA BECN1 PEA15 CDK8 NHS UNC80 COG8 SF3B3 SMARCD3 PRPF4 STAC2 CHEK1 EFTUD2 DPP8 BPTF HNRNPU OR8U3 MRPS28 BLMH FBXL15 ALS2 FAT2 CUL7 RACGAP1 CCDC146 MAST4 ATR RDH11 ACOX1 FGFR4 EWSR1 TMEM39A VPS13D ZNF106 MMP19 HEATR1 DHRS13 NEB OS9 ISLR CAMK2G KAT2A ARHGAP29 RNF220 METTL3 WNT9B FRYL MMUT ZNF609 UNC13B HMCN1 YLPM1 FLVCR2 COL3A1 CKAP5 VWA5B1 PSD SKIDA1 GPI NRCAM PDE3A MAPRE1 NNT RP2 SETBP1 IFT172 QPCT NEMF CCDC158 ACMSD AP4E1 FMO3 FMC1-LUC7L2 SLTM SLC8A3 SENP1 DHRS11 PPWD1 RECQL BANK1 PITX3 VPS13C OPA1 CPEB4 GRID2 SNRNP200 NUP93 PHF20L1 EXTL3 VWC2L NAALAD2 SORBS1 NMU GRIA3 WNT7B ATP5PD PRKD3 FBXO11 PDIK1L NTRK1 FAM194C SCPEP1 CCDC39 ACOD1 FBXO32 PCF11 NGDN EIF4G3 GUCY2C LRRC38 RUSC2 FDXACB1 ARMC1 HTR7 CDK12 ANKRD46 PPRC1 FGL2 SESN2 TRIM9 GTPBP10 NFKBIE UPK1B NUAK1 CUL9 OR5D14 SHISA6 MEIOC GPR75 LPCAT2 MCM6 TCF12 CYP51A1 CRYBA1 ZDHHC20 CEP85 ESRP2 DHX58 KCNH1 ATP5MG CDC6 SIK2 LAMC2 JADE3 ETV4 FSTL1 PAFAH2 AQP9 CMAS ATP2B4 KRAS CIP2A UAP1 TFRC NEDD4 DHX40 WDR31 KBTBD3 ZNF652 MIS12 MEIS2 MYO1A CSMD3 ATG9B HMGCR CRPPA XPO1 PTPN13 HNMT MAP4K5 AGBL5 EVL PRDM8 DSC2 PYGL ATP6V1A LAMC1 PAPPA CACNA1G DET1 WDR89 ZFYVE1 PTPRU KDM1A GPATCH2 FBRSL1 RCC1 PLCL2 RTF1 KBTBD2 WDHD1 ACACA PSMD4 KDR NHLRC1 KIAA1217 ASTE1 MYH15 ATP11B FAF2 SZT2 MYO15A INTS6 KIAA0825 PARP16 TEX9 ANKS1A GRIP1 GPR156 RCOR1 SLC5A10 THADA NOL6 KIAA1549 BTAF1 TDRKH NUP88 PPEF1 AFF2 HOOK2 TMOD4 SEPTIN11 ATG14 SLC44A5 CTHRC1 DPH2 FBXO16 BTRC NBEA HRH4 RIPOR1 DNAH7 OBSCN GTF2E1 CLCA1 PCDH18 CNTN2 FRAS1 ROCK1 CHPF2 TPX2 ZDHHC23 MCU SCN11A SLC24A5 UTP23 SPTBN1 CYP2C19 MN1 ERBB3 EML4 COL6A6 OTOGL ADAMTS6 SRSF7 SERPINA11 CDH23 LHCGR CCDC85A RMC1 YTHDC1 AIFM1 PRORP KMT2B MACC1 ST6GALNAC5 INPP5K PPAN GPD2 INPP1 MIEF1 PCYT1A DNMT1 ZBTB7C TMEM97 FBXL20 ACE2 DERL1 CPA4 RARB DOCK6 VPS11 WDR7 NPEPPS ERBIN MTMR9 ALDH9A1 WIPI1 R3HDM1 FYRD1 HRH1 TTC21B PNN NRROS LHFPL6 PPP2R1B FBXL8 REN TRPM8 OR2AP1 MTTP NMT1 BSN ACBD6 TDRD5 XKR4 CTR9 DENND4A PSMG1 NCOA2 CFAP44 GRXCR1 KMT2A SIAE TDRD6 TTLL5 UTP18 ARMH3 UTP11 CEP95 CACNA1E MANBA SRCIN1 PARP14 RIOK3 CD2AP BTBD10 SMG7 KDM5B ARK2C DZIP1L IFT57 LCORL NEBL TOP2A MAD2L1BP RUNX3 AGTPBP1 UIMC1 RASAL2 APAF1 ZDHHC16 TECTA RNF168 OR2W1 ADAM28 RAB11A NSD1 PMS1 SCN7A SPG11 AQP11 NIF3L1 NHEJ1 TLN2 TLN1 PKHD1L1 BRD1 C2CD2L NUP205 TBPL2 KTN1 CACNA2D3 ATG4A NCK1 GLCE BIRC2 PIGS PTPN3 PBX1 LRP1 MYO5A PPM1B PSMD14 CLMP FREM2 DDHD1 KYAT1 TRERF1 SPATA20 PAX2 ATP8A1 ABCC8 ABCB11 NFE2L2 HSF5 HMBOX1 DAAM2 TMEM260 GLOD4 PPM1A TDRD9 XPO7 SLCO5A1 DNAH6 PUM1 TMEM182 MYO9A EXT1 MGAT4C GPHN ANKRD17 MSL2 SNAPC4 AP2B1 ABTB1 IQGAP3 POLR2A SLC3A1 PI4KB TAF4B CNTFR SEC24C TRPC1 ANP32E ANKRD66 DMXL2 DDX56 MEA1 SRGAP2 ADAMTSL2 TMEM150C ODF2 VAMP4 NSF COQ10B WIPF2 NAV2 TLCD2 LRRC41 ANO8 MSI2 SAMHD1 SCG3 ZAR1 PAM ASH1L COA8 DDX42 PIKFYVE MYNN CCDC191 HECTD1 KIAA1549L COPA SSH2 SPATA17 TENM2 VCPIP1 TPM3 SYDE2 DOCK5 FPGT-TNNI3K PPFIBP1 ABCC10 DRC3 DNAH2 SUPT16H CEP128 COPS2 HEATR5B KCNJ12 SLC12A8 ASTN1 SLC6A6 E2F1 DHX16 BICD1 ERP44 SGPL1 DPP4 CREBRF ING3 KCTD15 ITGB5 NFATC3 LYSMD1 SEMA4G GMDS RP1 KCTD19 TRAF3IP3 LRRC58 TRPC4 CHL1 LNPEP NDST4 CORO2B ANKFN1 SORL1 ATP6V0A1 POMT2 WDFY3 CFAP91 TMEM196 RC3H2 USP28 NF1 UNC13C CEP250 MYO1F PPP2R2B SYNRG ADGRL3 DIXDC1 SLAIN2 PEX1 NMNAT2 PAN3 ADCY5 IGDCC3 ARHGEF17 FEZF2 DNAJC7 CREB5 MMP16 NUP160 USP50 FH TRMT2A TTBK2 RABL3 ADGRL4 PLEKHH2 BTG4 EPHA5 NWD2 UMPS RIOK2 ZDHHC5 TRMT5 CSNK2A2 HSPBAP1 ARIH1 ZBTB20 PRCP CLGN MACF1 XKRX NFAT5 MTOR ARID4A RNF133 FAT3 LRR1 GRB7 DUS4L ETNK1 POLQ KCNC1 KYNU SELP SRCAP COL1A1 GGT7 TIMP3 ABCG4 MAP2 SYTL2 BIRC6 COQ4 RPS6KA6 SACK1H LNX2 MGAT5 EXO1
